Source: Rummagene, which extracts columns of genes from supplementary tables. Genes are given as human symbols even where the study used another organism, and not in the table's order.

Genes (10): BRCA1, BRCA2, DBN1, DLL3, EGFR, ERCC2, GPX1, GSK3B, NFE2L2, TRAP1
Column: CAM4-11-3182-s004.docx-0-Gene
Caption: The RT‐qPCR primers were designed by Primer Bank (https://pga.mgh.harvard.edu/primerbank/) and were listed in (Table **S1**)  Table S1  Click here for additional data file

Paper: PMC9385588
